Paper: PMC9853908
Source: Rummagene, which extracts columns of genes from supplementary tables. Genes are given as human symbols even where the study used another organism, and not in the table's order.

Column: fonc-12-1023565.nxml--Biomarkers
Caption: and CHEK2, are related to the creation of the 10 most frequent neoantigens. In **Table 4**  List of mutated antigens found in CRCKRASPIK3CAPARVAG3BP1ACTR10RAE1PDP1QRICH1
Genes (8): AKT2, DPP4, KRAS, KRT19, PROM1, SNAI1, TWIST1, VIM

Column: fonc-12-1023565.nxml--SNVs_Genes
Caption: and CHEK2, are related to the creation of the 10 most frequent neoantigens. In **Table 4**  List of mutated antigens found in CRCKRASPIK3CAPARVAG3BP1ACTR10RAE1PDP1QRICH1
Genes (8): ACTR10, G3BP1, KRAS, PARVA, PDP1, PIK3CA, QRICH1, RAE1
